Gene lists read by software from the paper's tables and supplementary files (Rummagene). Names were converted to human gene symbols, whatever the organism studied; row order is not kept.

Genes (9): CSF2, CXCL8, IL10, IL13, IL17A, IL2, IL4, IL5, IL6
Column: Table_2.docx-0-1
Caption: interest are presented in Table 2. Spearman correlation for the cytokines are presented in **Supplementary Table 2**  Click here for additional data file

Paper: PMC8267576
